Paper: PMC13639492
Gene lists read by software from the paper's tables and supplementary files (Rummagene). Names were converted to human gene symbols, whatever the organism studied; row order is not kept.

Column: mmc1.docx-13-Factor
Genes (12): IGF2, NCAM1, NUP85, DKK3, IGFBP4, TIMP1, VEGFA, TSLP, PF4, FGF16, IGFBP2, MIF
